Gene lists read by software from the paper's tables and supplementary files (Rummagene). Names were converted to human gene symbols, whatever the organism studied; row order is not kept.

Genes (9): ADAMTSL1, ADCY5, ADGRL3, ATP2B4, CREB5, DNASE1L3, LCP1, PDZK1, UBE2V2
Column: atm-09-08-688.nxml--Unnamed_11
Caption: relationship between the degree of DNA methylation and gene expression in gene body regions (**Table 1**)  Significant DEGs showing a negative correlation with DNA methylation involved in the development of intraductal papillomaADGRL3LCP1UBE2V2DNASE1L3CREB5PDZK1ADCY5ADAMTSL1ATP2B4

Paper: PMC8106051
